Gene lists read by software from the paper's tables and supplementary files (Rummagene). Names were converted to human gene symbols, whatever the organism studied; row order is not kept.

Genes (42): FSTL1 CCL20 DUSP5 MMP1 GAL ISG20 PTGS2 PDE4DIP IL24 SORL1 SERPINB2 SPRR2A NRG1 IFI44 ARRDC3 MXD1 INHBA IRX4 FABP7 TM4SF1 TYRP1 LIF MLANA IL1RAP IL11 GEM SPRR2E IL1RN DCT GADD45B PHLDA2 IL1B MITF MREG ANGPTL4 S100A2 IFT81 COG3 TYR ARL6IP1 ENTPD7 CCN1
Column: 12943_2018_773_MOESM2_ESM.xlsx-Tabelle1-Unnamed_0
Caption: in human melanoma cells upon Wnt3a stimulation, we conducted mRNA expression analyses of human SKMEL**2**  Table S1. List of 44 differentially expressed genes in human SKMEL28 melanoma cells (FC: fold change treatments vs. control, left columns) compared to the gene expression data of MLANAhigh versus MLANAlow melanoma samples from the TCGA database (right columns). (XLSX 53 kb)

Paper: PMC5816360
